Source: Rummagene, which extracts columns of genes from supplementary tables. Genes are given as human symbols even where the study used another organism, and not in the table's order.

Genes (7): CASP4, FLT3LG, ERMAP, GNE, KY, COX5A, ELANE
Column: pone.0164584.s004.csv--State
Caption: each of 70 different collection sites in 12 states (Figure A in S1 Fig, **S2 Table**)  GPS locations of samples.(CSV)  Click here for additional data file

Paper: PMC5068735
